Paper: PMC3491115
Gene lists read by software from the paper's tables and supplementary files (Rummagene). Names were converted to human gene symbols, whatever the organism studied; row order is not kept.

Column: NIHMS388567-supplement-3.xls-Rab3a-Unnamed_5
Caption: synapse-related genes include eight of the twelve transcription factor regulatory elements (Fig. 2a and **Supplementary Table 2**)
Genes (64): ATF5 BDP1 CREB1 CREM CRX DBP E2F1 EP300 FOXO1 FOXO4 GATA1 GTF2I GTF2IRD1 HOXA13 ING4 IRF8 ISL1 KLF12 KLF4 LEF1 MAFA MAFB MAZ MECP2 MEIS1 MYB MYCN MYOG MZF1 NFATC2 NFATC4 NR5A2 OTX2 PCBP1 PDX1 PITX2 PITX3 POU5F1 RBPJ RUNX1 SF1 SMAD1 SOAT1 SOX10 SOX2 SOX9 SP1 SP4 SREBF2 TAL1 TBP TBX5 TCF3 TEAD1 TEAD2 TFAP2A WT1 YY1 YY2 ZBTB7B ZEB1 ZNF217 ZNF333 ZNF384

Column: NIHMS388567-supplement-3.xls-Rab4b-Unnamed_5
Caption: synapse-related genes include eight of the twelve transcription factor regulatory elements (Fig. 2a and **Supplementary Table 2**)
Genes (63): BDP1 CNOT3 CREB1 CREM CRX DBP ELF1 ELF5 EP300 ETS2 ETV4 FOSL1 FOXO1 FOXO4 FOXP3 GATA1 GLIS3 GTF2I GTF2IRD1 GUCY2D HIC1 HMGA1 HNF4A HOXA13 HOXA7 HSF1 ING4 IRF1 IRF8 KLF11 KLF12 KLF4 LEF1 MAF MAFA MZF1 NFATC2 NFATC4 NFE2 NOBOX NR5A2 PATZ1 PDX1 POU5F1 POU6F1 RBPJ SF1 SP1 SP2 SP4 SREBF1 SREBF2 TBP TCF3 TEAD2 TFAP2A TRIM63 WT1 YY1 ZBED6 ZEB1 ZNF333 ZNF384

Column: nihms388567.nxml--Gene
Caption: identified an additional subset of down-regulated synaptic function-related genes in dlPFC of MDD brains (**Table 1**)CALM2SYN1SYN3SYNGR3AMPHNRGNRAB3ARAB4BTUBB2TUBB4
Genes (8): AMPH CALM2 NRGN RAB3A RAB4B SYN1 SYN3 SYNGR3

Column: NIHMS388567-supplement-2.xls-CALM2-Unnamed_5
Caption: synapse-related genes identified 3,266 upstream regulatory elements for 218 transcription factors (TRANSFAC scoring matrix, **Supplementary Table 1**)
Genes (64): ATF2 CNOT3 CREB1 CREM CRX E2F6 ELF1 ELF5 ETS2 ETV4 FOSL1 FOXO1 FOXO4 FOXP3 GATA1 GTF2I GTF2IRD1 HIC1 HIF1A HMGA1 HOXA13 HSF1 KLF12 KLF4 LEF1 MAF MAFA MAFB MAZ MEIS1 MYB MYOG MZF1 NFATC2 NFATC4 NFE2L1 NR4A2 OTX2 PITX1 PITX2 PITX3 POU5F1 RBPJ RFX1 RUNX1 SOX10 SOX9 SPI1 SREBF1 SREBF2 TBP TBX5 TCF3 TEAD2 TFAP2A TFAP4 TRIM63 WT1 YY1 YY2 ZBED6 ZBTB7B ZEB1 ZNF333

Column: NIHMS388567-supplement-2.xls-SYNGR3-Unnamed_5
Caption: synapse-related genes identified 3,266 upstream regulatory elements for 218 transcription factors (TRANSFAC scoring matrix, **Supplementary Table 1**)
Genes (47): CNOT3 DBP ELSPBP1 EP300 ETS2 GATA1 GLI3 GTF2I GTF2IRD1 GUCY2D HIC1 ING4 ISL1 KLF11 KLF12 KLF4 LEF1 LTF MAFA MAZ MTF1 MYB MYCN MYOG MZF1 NFE2L1 NR2C2 NR4A2 PLAG1 RBPJ SP1 SP2 SP4 SREBF2 STAT1 TAL1 TCF3 TEAD1 TEAD2 TFAP2A WT1 YY1 YY2 ZBTB14 ZBTB7B ZEB1 ZNF333
